Paper: PMC13675299
Source: Rummagene, which extracts columns of genes from supplementary tables. Genes are given as human symbols even where the study used another organism, and not in the table's order.

Column: v1.xml-Table_1-Gene1; v1.xml-Table_2-Nearestgene; 439_2026_2887_MOESM1_ESM.docx-0-Gene; 439_2026_2887_MOESM1_ESM.docx-4-Gene
Genes (15): EDEM1 EDIL3 EVPLL FAT1 GPR39 KCNJ6 NEGR1 PCDH18 PDGFD PPIAL4G SETBP1 STEAP1 TPTE VKORC1L1 ZNF596

Column: 439_2026_2887_MOESM1_ESM.docx-5-Gene
Genes (33): ADAM17 ADAMTS1 ANK3 ANKH APP BIN1 BLNK CD2AP CLNK COX7C CTSH EED EPDR1 FERMT2 FOXF1 ICA1 MAF MINDY2 MS4A4A PLEKHA1 PRDM7 PTK2B SCIMP SNX1 SORL1 SPDYE3 SPI1 SPPL2A TMEM106B TPCN1 UNC5CL USP6NL WDR12
